Paper: PMC11898866
Gene lists read by software from the paper's tables and supplementary files (Rummagene). Names were converted to human gene symbols, whatever the organism studied; row order is not kept.

Column: ijms-26-01802.nxml-Table_1-ID
Genes (12): C12orf57, C2, C3, C4A, C5, C6, C7, C9, CD4, PLAC8, SLC25A5, SUPT20H
